Paper: PMC8645423
Source: Rummagene, which extracts columns of genes from supplementary tables. Genes are given as human symbols even where the study used another organism, and not in the table's order.

Column: main.nxml--CpG_site_number
Caption: showed significant hypermethylation compared with HCs in 22 regions and hypomethylation in 2 regions (**Table 2**)  Identified top different methylation regions between TB patients and HCsIGSF8TNK2-AS1HYAL3; NAT6COL11A2HLA-ESLC29A1B3GALT4C6orf47ZBTB22GABBR1DXOHLA-FIER3ZFP41LTBP3H19KLC2FBRSL1SIN3ASOCS1EIF5AKMT5CGNASKCNJ4
Genes (21): B3GALT4 C6orf47 COL11A2 DXO EIF5A FBRSL1 GABBR1 GNAS HLA-E HLA-F IER3 IGSF8 KCNJ4 KLC2 KMT5C LTBP3 SIN3A SLC29A1 SOCS1 ZBTB22 ZFP41
